Paper: PMC9932294
Source: Rummagene, which extracts columns of genes from supplementary tables. Genes are given as human symbols even where the study used another organism, and not in the table's order.

Column: mmc7.xlsx-All_Integrations_Sites-Unnamed_15
Caption: aligned and annotated to the human genome (hg38). All 15,713 UISs are listed in **Table S8**  Table S8. All integration sites
Genes (1644): RNF139, CHRNB4, CORO1C, NFIX, NR2F1, BRAF, BRIP1, MMP11, CITED2, FGF14, FCRL5, SOX10, CDT1, GNA11, BUB1, ST13, RASAL2, KCTD2, WWP1, SERPINB1, TERT, MSH6, VTI1A, GSPT1, PICK1, EIF4A2, CDA, PIAS3, CUEDC1, CTSH, UQCRC2, PBX1, RAC2, USF1, TPR, CUL1, CRB2, CBFB, GSTM1, CRIPTO3, REG3A, SMAD4, SLC45A3, OLFM4, IFI30, AKR1C3, PSCA, AKAP9, FOXE1, AGAP2, FOSL2, IRF4, FOXM1, MCPH1, PAFAH1B2, UBE2D2, SSBP3, IQCE, FLII, CNTN6, NSD1, EGFR, ATRX, SPTAN1, CPLX2, IDH2, TAP2, TYMP, TRIP11, SPP1, RPS6KA1, MAPK8, NET1, STK11, LRBA, MSH3, IGFBP3, CDK5, TTL, FUBP1, SLC38A2, NFATC3, PTCH1, PAEP, CST6, EGF, LIFR, UCHL5, NPY1R, EIF4E, ABCC1, PDCD4, NOD1, MAP3K1, SCARB1, PITX1, BCL9, FRMD8, TP53BP2, TFEB, SUZ12, CYLD, CHD3, PLCH2, GPR68, ACTB, BTBD19, TNFRSF11A, GRIN2D, ATM, CCNG1, FGF10, APOBEC2, RAF1, PEBP1, PPP1CA, NQO1, MAP2, KCNH1, BAG3, CHN1, IGF2, ICAM1, POU2F2, ASCL1, SIK3, TGFBR2, CDH11, CREBBP, PPM1D, SMG6, MAP3K6, PTEN, TEC, ITGA9, FLCN, FBXO31, NOTCH2, FRYL, DUSP2, TP53, DNAL4, TYRO3, SDC1, PAX7, MCM5, GPR161, CBL, DKC1, EEF1A1, DENR, BCL2L2, PTPRD, NIPBL, HAS2, VAV3, WRN, NAA10, GATA6, ERC2, ALOX15, STAT6, TP53INP1, CREB1, WDR82, ORAI2, RBM34, LTBR, AHI1, TNFAIP1, DIRAS3, MLLT6, MSI2, FGF6, HSPA9, ASL, GLI2, TCL1A, STK38L, CTNND2, ING3, FBXW7, PROS1, COL28A1, EPHB6, SATB1, PTK7, REPS2, ADD3, SYNE1, RNF216, GIP, ADAM23, GHR, SOX4, TLX1, MPP1, VEGFA, KLF4, PRP4K, CASP1, NLRP2, KLHL10, GCNT3, MAF, RARG, ST6GAL1, ARMCX2, ATF3, NEIL1, SYNE2, ATF5, NDRG2, ASPSCR1, ARHGAP26, C3AR1, TP73, BMPR1A, CARD8, MAPK7, ENAH, TRIM27, ZNF668, WIF1, IL2RG, SLC26A11, FIP1L1, PARVB, ETV1, PRCC, FABP3, FSCB, HSP90AA1, RAD51D, RRAS, TFF3, MARK4, NRCAM, NR3C2, ASTN2, HIVEP1, CTSB, THADA, EBF1, RLF, PPP1R16B, SIPA1, THBS3, CDC42, DBN1, GAB1, ASPM, NRF1, AFF3, TRIM33, SLC19A1, PGF, CLTCL1, AIFM1, CAMKK2, TNFRSF6B, FGF11, VAC14, CREB3L2, RSPO2, KDM3A, UBE3A, SLC39A6, IFI27, CDC73, RABGGTB, FAIM, IL1B, DYM, LEF1, FMOD, PAWR, TOP2A, ENC1, SYDE1, RNASET2, TFRC, ACVR1B, SH3GL1, ETV5, HEXIM1, USP38, BIRC6, RPA2, POU2AF1, CIC, FGF5, HSPA5, ERBB3, SUFU, BAALC, CAMK2B, NFKB1, HPSE, BATF, EIF1AX, CMTM7, ZFP36, NONO, LY6E, IRAK2, RECQL5, PML, ELOVL5, JAG1, GLI4, KLK2, LRP5, COX6C, BIRC2, XPA, NUP214, DLGAP1, CARD11, CAV1, SPOP, PDGFB, SAG, TMPRSS4, TFG, ZDHHC3, EYA4, PTPRH, RASA1, NUP98, TBX2, PKNOX1, JAG2, TRAF4, RHCG, RUNX1, NRIP1, FANCF, GADD45G, RUNX2, FGF13, CTNNA1, MST1, PLEKHG2, GPX1, WNT3, MPL, STOML2, PPFIBP1, TRAF3, SELE, NFKB2, TBX22, BCL7B, MITF, ASXL1, FOXC2, IGFBP6, HSP90B1, RCC2, SLC9A9, SPA17, IL6, JAK3, MERTK, LTBP3, PDCD6, VRK1, CDK20, SP110, SORBS2, NCOR2, SLAMF6, FRAT1, FOXP1, IL21R, TRIM62, HIP1, ENPP2, ABL1, MUC1, ABCA3, PMS2, GLB1, EBAG9, FBLN1, BAD, ELMO1, CDKN2B, CD53, PEG10, TPK1, EGLN1, ZEB2, SDHB, TOB2, LMO7, MAPK4, ARF6, FGF9, CDC25B, GAK, PTPN6, GIMAP7, ERRFI1, GAS1, CCNE1, GNAQ, PPP1R13L, TACC3, FSTL3, SOX9, RARB, PDX1, DICER1, CUX1, AKT1, PMEPA1, SRPK2, EP400, TNFRSF1A, RREB1, CRTC3, BCL2A1, ZSCAN22, RASGRP1, CRYAB, ZNF423, TAP1, FANCD2, RMND5B, JAK1, FEV, PIK3CD, GHRH, SFMBT2, VAV1, MMP14, BCL2L1, DHX9, PSEN2, ITK, S100A13, RASSF1, OSBPL3, PCDHB7, BRD4, FXYD5, SP140, KDM4C, CYP2W1, EIF2AK2, ITGB4, LYPD3, ERGIC3, NCAPD2, EP300, CD55, HSPBAP1, GLI3, IRF2BP2, ATP8B1, ERC1, TGFA, ARHGAP25, BCOR, CDH13, MAPK9, KLK11, CRTC2, PAK1, SNCG, PKHD1, EIF3E, MID1, NFATC2, RASSF6, RHOG, CHKA, ATF7IP, SIRT1, ETV6, TMPRSS2, AKAP13, IRF1, GOLGA5, SYNPO2, IL6ST, CASP8, NAPA, TNFRSF8, ECT2, USP7, LMF1, GBP1, WASF2, CD74, HOXC13, XRCC3, GPC3, CEBPA, RUNX3, BCL3, PTN, MACROD1, ADARB2, STX4, TCEA1, JUND, S100B, GAB2, MEIS1, TNFSF10, NCOA2, ZDHHC14, CTHRC1, METTL21A, SPINT1, CDKN2D, AUH, KLF5, FGFR3, REST, PPP2R1A, MAP4K2, CALCA, FGF8, UBE2C, HSPG2, ZFP36L2, TTLL3, JAK2, AFF4, FGF7, PTPN21, SLC38A12, DRAM1, HMGB1, CHCHD7, MLLT3, TCF3, HRAS, NKX2-5, MCC, ING2, PIK3R5, SDHAF2, POLH, KRAS, FN1, BCL7A, PTPRU, IL16, CLTC, METAP2, SARNP, PCNA, MDK, VHL, OBSCN, PTPN7, CCNT1, MCM2, HSPB1, PTCRA, DPH1, CRKL, LNPEP, TSC2, PXN, TFAP2A, ERCC2, LRP2, MYCN, NKAIN2, MSH2, AKT2, FOXO3, RHOC, FCRL4, MRC1, ELL, CTNND1, DNMT1, DEFB1, CD69, SOX2, LTB, SOX5, AKT3, EEF1A2, MECOM, SETBP1, MYC, WDR11, ACAP1, MAP3K7, LATS2, TFE3, SOX8, IL23A, GLMN, MFHAS1, BRD2, RAB1A, RBL2, SIAH2, FLI1, KDM5C, SRSF2, CAMTA1, AMER1, ZMYND8, ICAM5, TRAF7, FEN1, GGH, SLC4A1, PRKAR1A, IL5, FNBP1, NFE2L2, CDH1, BRCA1, ID2, PRF1, PFN1, NHERF1, ARAF, MEN1, RHOH, TMPRSS6, CRTC1, TSPAN1, ABI1, NUDT6, EIF3C, BACH2, RABEP1, RHOBTB1, ELAVL1, CSPG4, CSTA, LGALS3, UHRF2, ATF1, ALK, JAKMIP1, HERPUD1, BOK, RAD52, PLCB2, PLA2G2A, EXT2, TOP1, LGI1, DUSP10, CDK2AP1, MC2R, SUSD3, FOSB, CSF3R, EXT1, ANP32A, TSPAN8, MLF1, THBS2, SRC, PHB1, YES1, MVP, NCOA6, PDE4DIP, GPC5, ERCC3, CXCL10, CD44, SNX5, VGF, CDK16, GAS6, FNIP1, NAT2, ZNF521, ACVR2A, NR2F6, CDK5R1, SLC5A5, NME3, PAF1, PTGS2, RALB, INHBE, NFKBIE, FOXP3, IL2, ERCC5, SKIL, RAB8A, EZH2, UBA7, GRPR, ATR, TTC39B, RASSF2, SCNN1B, GUCY1A2, IL22, ABCA1, GAS7, SRGAP3, MAP3K8, CALCR, VCL, MYEOV, PRPS1, SKI, CCND3, SLC16A1, RAP1GAP, TCF7L2, UBL3, KTN1, ADAMTSL3, WAS, SSBP4, ETV3, HNRNPA3, RHOF, CCR1, HMGCR, PSIP1, PLXNB1, USP15, DKK1, SS18, FBXO5, GFI1B, TCTA, RANBP17, CIITA, RUNX1T1, SFRP4, TCIRG1, MAPK3, KAT6A, PICALM, PMS1, SS18L1, IGSF8, RPN1, KCNQ5, PTGR2, SEMA3F, CDKN1B, FSCN1, SKP2, PBX3, PTH, SKP1, PDS5B, PAX8, PHOX2B, MNAT1, ARHGAP4, CLU, WRAP53, IFNGR2, LMO1, NUMA1, BMI1, FLNB, VAV2, NCOR1, BRAT1, HLTF, MTA3, XRCC6, AATF, FHIT, NFIB, CCNF, CLIC4, SLC44A4, NFATC1, ALOX12, MAPK6, TGFB2, DST, OPCML, SMO, TNR, NBN, CD52, HOXA3, PPTC7, NF1, LCK, COL19A1, GSK3B, TFPT, AXIN2, DYRK1A, CSMD3, GPHN, ERCC8, CD79A, SLC27A1, TOP2B, APAF1, TGFBR1, RBBP6, ERCC4, NLRC4, DNASE1L3, BLM, PTHLH, ATF2, RAD23A, STRN, CD248, USP6, MTCP1, DIO2, MAMDC4, RHBG, AGER, E2F2, PLCD1, MEF2D, IL4R, RAMP1, RUVBL1, GNA12, POU6F2, AMOT, TGFB1, DMBT1, CELA1, HTATIP2, DLST, PDE4A, OTOF, CHFR, GNAS, GALNS, RAP2A, BTK, PRRX1, STARD8, FHL2, STAT3, DAB2IP, HIVEP3, PTP4A3, TIMP3, ETS2, FANCG, ZNF281, TWIST1, NKX2-2, FOXO4, ZNF384, HHEX, CDC6, DCAF5, PRDM2, ITGAX, GADD45GIP1, LCP1, HDLBP, GRN, RB1CC1, FLT3, MYD88, USP3, MBD2, JUN, SRSF3, RASGRP2, CR2, LHCGR, INPPL1, PTPN13, SH3BP2, WDR77, THRA, ZNF146, SLC38A1, THRAP3, ANXA1, MAPRE1, ALOX5, RBL1, MAPK12, LRGUK, TET1, PAPPA2, RAD51B, PNMA1, RASA3, CREB3L1, CDC25C, LRIG1, CDC42EP1, PEG3, TGFBI, TCF12, PLCB1, ID4, ACADM, IKZF1, CDC25A, TNFRSF1B, RORC, PER1, MAD1L1, ERG, ARID1B, HIPK2, WNT2, MNX1, TAL2, DLC1, DAXX, ZNF608, SHBG, ECM1, COPS2, CNR2, SNAI2, MYB, CD46, FAS, EPS15L1, PHIP, NACA, RUVBL2, FOSL1, PSMD2, ALAD, HOOK3, MAS1, ADAM9, RPL10, NAB2, ARID4A, HLF, AKAP12, P2RY14, TAF15, RANBP2, FGR, CSTB, EGFL6, GTF2A1, LOXL4, PPP1R1A, PLCL1, SPECC1, SLC5A8, HFE, EPB41L3, NEU3, PDGFRL, PIM1, LYL1, SPINK7, DACH2, TMEM86A, MDM2, DDR1, SMARCA4, TIMP2, MTMR3, EHMT1, MATK, BLCAP, TSC1, MAPKAPK2, AREG, UBL7, TRIAP1, MAPK10, STAT5A, CCND2, DNAJC9, MME, CRYAA, SLC6A3, MLLT10, PKIG, RABGAP1L, RAPH1, CAMK2D, RFX2, THBS1, DDX6, PIK3R2, WT1, CADPS2, PCSK7, ING4, PTBP1, EPHA3, RAP1B, SCYL1, RHOB, BFSP2, NUTM2B, BRMS1, CDK7, NDRG1, PIK3CA, PDE4D, LOX, IGFBP5, ALS2CL, TBX21, CDKN1A, NRXN2, RALGDS, KIAA1549, SSPN, ABL2, CSNK2A1, CHEK2, CEBPB, DDX10, PRKD1, TAB3, PEAR1, ABR, TPM3, SLC16A3, NFKBIA, MTOR, CDC34, PPP1R14B, ANLN, CKS2, CRK, TRPV1, KAT5, NFIC, GATA3, ALDOB, APC2, GPA33, CXCR3, FMNL3, DLG1, RSPO1, CD151, COL4A3, JUNB, ALDH2, ETS1, FOXA1, GEN1, BAP1, TNF, PKDREJ, RELB, EVL, DDIT3, INPP5K, RET, DGKE, CORO1A, MUTYH, MAPK13, SRI, LMO2, PRDM16, SIX1, CD200, RBBP8, FLT1, KLRK1, PSMA5, MIXL1, ELK3, SCAF1, DDX5, RGS3, FOXL2, TK1, RAP2B, KDM6A, ADAMTS18, WNT6, NCK1, NR4A3, IGF2R, RBBP5, ATF4, FANCA, SWAP70, CDKN2C, FBXW4, RGL1, MET, COL16A1, PTMA, ARID2, PAX5, XXYLT1, ENPP7, HDAC3, CDK11A, CXCL3, FBXL7, SNAI1, PHF6, VCAN, ADAM29, MUC13, PHF20, E2F1, MAFG, CYP7A1, TNFRSF11B, CHGA, GRB2, SSX1, NCKIPSD, PTTG1IP, CSF1R, RGS1, E2F3, RTN4, BCAS4, SLC9A2, MXD1, TIAM1, CUBN, ZFP36L1, EGR3, MTA1, NOTCH4, MPPE1, RAD9A, SH3GL2, ABCB5, TEK, BBC3, TFAP4, DMTF1, STEAP1, GDF15, CASP9, SDC3, PDCD1LG2, RHOBTB2, TSG101, EXOC4, NLE1, CHD9, TACSTD2, STK4, MED12, CDKN1C, HMGA1, ITGA11, YAP1, MAGEE1, CBLC, GGA1, CSF1, FGFR4, SDHC, ABHD2, AFF1, DSG2, TNFSF15, BRWD3, TXN, SMYD3, PAX6, ARID5A, APEH, PSAP, EPS15, CYP2D6, PRG4, TRIM37, PACSIN2, BID, BCR, SORL1, TNFSF18, GATA2, CCNA2, MDM4, HPR, EPCAM, NEURL3, CCL7, PECAM1, CDK11B, CDC20, TECTA, OTX2, TET2, TOPORS, RERE, ESRRA, WNK2, CYP7B1, BSPRY, RASGRF2, ARID1A, ZFP64, MYH9, CBLB, MMP9, CFLAR, IGF1R, EPHA1, ARHGEF12, P2RY8, ZNF318, KLF3, SPAM1, SETD2, TNFRSF14, FES, CASC3, LASP1, FOS, FANCE, ARAP2, PUS10, TLCD2, MXI1, HNRNPD, NBL1, KLF6, PTPRG, GOPC, PMEL, MANF, TIE1, ELF4, COL1A1, BGN, HMGA2, PLAUR, PTPN11, CNTRL, MCL1, BUB1B, CEACAM7, SCAMP4, EIF3F, LGR6, TRIO, PLAGL1, ZNF331, CCNC, FOXG1, EPOR, CEACAM1, CD6, MCF2, KPNA5, SFPQ, SH3BGRL2, WNT3A, CHD5, CD9, KDM2B, ACSL3, RNF220, KCNK5, FGF12, GMFB, CXCL2, CTTN, RBM39, HOXB8, PCM1, NIN, EPHA2, GFI1, ABCB1, MLLT11, CYP19A1, MAML2, CTNNB1, RECQL, ACCS, CKS1B, IDO1, CCNB1IP1, ARHGAP20, CHIC2, HDAC2, ASNS, NAV1, FYN, AMFR, NMT1, APC, RNF213, PADI2, LDB1, SGMS1, RRP9, RSF1, STIL, EPO, PRLR, RNF157, MAD2L1, TRIM24, TRPM1, IER2, TAC1, MUC4, NPY, OLIG2, INTS6, INHA, SMAD3, DNMT3A, CBX4, TM4SF1, RFX5, MIF, SMARCB1, PTPRE, CYP2A6, GPNMB, MUC16, SPPL2B, EIF3A, KCMF1, DDX1, JAZF1, BHLHE41, NRAS, MEF2C, THPO, CD109, RASL11B, KRT73, ELAC2, HAPLN1, PPP1R1B, EIF3I, LACTB, NFAT5, CNTN4, DDB2, NCOA1, SHC4, MAFA, LATS1, PLEK2, CD82, SOCS1, PBRM1, SH2B2, POU5F1, RB1, SOX3, KEAP1, IL7, TP53RK, ZBTB33, ENO1, RALA, MN1, WFDC1, PLA2G4A, IL17RB, TJP2, POU4F1, CSE1L, BOP1, ABTB2, APH1A, CCDC6, RARRES1, ZC3H8, XPC, STAG1, USP32, BNIP3, FH, PREX1, PRRX2, DEK, KITLG, SLC34A2, PHLPP2, ARHGEF4, MAPK14, ABCB10, RAC3, MLH1, DAPK1, PTPRK, STARD13, IER3, SCLT1, ACTL9, PRDM1, ID3, SBNO1, LPAR1, LIMK1, RAPGEF1, TPD52, DTX3, PTPRJ, GSN, MEF2B, ARNT, DAB2, DNAJC24, PIGR, SMAD2, ZNF35, COX19, CDKN3, CENPF, TRAP1, IGFBP7, AXIN1, TNFAIP3, PAX2, ELK1, SPI1, ROBO1, MAFK, KAT6B, ETV4, S1PR4, FUS, MAPK1, PRDX1, ST6GALNAC1, PRKCD, FGFR2, MAP4, RECQL4, SLC67A1, CCR7, ADIPOR1, PPARD, SOX11, TMSB10, FST, SEL1L, RAP1A, LIMD1, HNRNPA2B1, NLRP8, RNF43, CDC27, NBR1, WNT1, CDK2, AXL, RHOA, PLEKHB1, ARHGAP9, P2RX7, UTP3, RAP1GDS1, IGFBP1, MYOD1, KSR1, MKRN3, BCL2L12, TPM4, DIP2C, NNMT, DYRK1B, GALNT5, ABO, S100P, GABPB1, S100A14, BAK1, NUTM1, RAB5C, HBP1, PALB2, CYB5R4, NKX2-1, ANKRD44, EIF1B, CIRBP, TMEM74, SAV1, B4GALT5, USP24, PLEKHA8, IFNAR1, ZNF569, TNFSF13B, BRD3, B3GNT6, RBM5, YBX1, BCL11A, FGFR1, HES1, HTRA1, ZNF442, NKX3-1, BAG1, PTCH2, MST1R, IL2RA, ARHGEF2, ME3, B2M, MYBL1, MAP2K1, MIER1, MACF1, HOXC11, CNNM4, LYN, SCN3B, CDH10, FCGR2B, RAN, ZMYM2, HGF, LOXL3, PDE11A, ADAMTS1, CHD2, FAT2, STAT5B, E2F6, WNT10B, ERICH1, RRM1, PLK1, DUX4, PYY, DHRS3, HOXD13, WWOX, LRRFIP1, IKZF3, FOXO1, SET, OMD, ZDHHC7, E2F4, TGFB3, FUT8, RSPO3, DTX2, NOTCH1, SPPL3, GRB10, NTRK1, IGFBP2, ADAMTS15, ADAM12, RBBP7, BTG1, MAP2K5, NTRK2, TNFRSF13B, VEPH1, CSNK1A1, RNF7, SOCS2, PAX3, IGFALS, IKZF2, GMPS, BCL10, MUC5AC, EPG5, TRAF1, MLLT1, BAX, EPHA7, BCL11B, STAG2, USP4, MYBBP1A, PIK3R1, KDM5A, MIB2, CD79B, THOC5, EML4, NCOA3, EWSR1, MSN, BTRC, XAF1, MMP2, RBM15, AIFM2, SHC1, PIM3, ZDHHC18, RGS19, TGFBR3, ANP32B, ZNF217, SBDS, ZFHX3, RPL26, VTCN1, LTA, CYP1A1, FANCC, NUP133, HUS1, RCHY1, CITED4, MAP2K4, SSX2, LPP, COTL1, RELA, SHH, SEMA5B, CAGE1, SDCCAG8, COL11A1, CBFA2T3, BCAS3, ALG14, SERPINB3, ZMIZ1, MYH11, CDH20, YWHAE, CDK4

Column: mmc3.xlsx-CIS-Table_S4-_CIS_Analysis
Caption: CISs of the WAS trial overlapped with CISs of patients 1–5 in our study. **Table S4**  Table S4. CIS analysis
Genes (173): CBL, SHANK3, TSBP1, WNK1, ADK, CARD8, FKBP5, RBFOX2, ATP6V0A1, SIK3, XPO6, MACF1, HERC1, SACM1L, NFAT5, TRAPPC10, PRPSAP1, SMG6, CRAMP1, ARID1A, UBE2G1, NFIC, ZMYM4, VMP1, CAMSAP1, DNM2, PPP6R3, VPS45, HTT, PPP3CC, NFIA, VPS52, AKAP8L, GRB2, NCOA3, TTC28, ACOX1, BLM, MGA, USP48, VAV1, KANSL1, TMCC1, BRCC3, CDK12, ARNT, FNBP1, INSR, KDM2A, TNRC6C, POU2F1, TAOK1, CLIC4, SETX, ATF7, FAM168A, HNRNPM, RBMS2, SMARCC1, RPRD2, EPB41, ILRUN, UVRAG, NUP214, BUB1B, MRTFA, NSD1, VPS13B, MARK3, ZFAND3, RHOT1, RNF130, URI1, GPATCH8, SLC44A2, SPEN, XPO7, ADIPOR2, RAD51B, DDX6, GNG7, DOCK3, SBF2, NAA38, SETD2, DIP2A, SPATS2, METTL16, UBR2, SNX27, ARIH2, NF1, TNRC6B, EIF4G3, PRR12, HLA-DPA1, PRRC2B, SCAI, CEP85, KNTC1, AP3D1, MYH10, RERE, STAT5B, ITCH, VWF, SBNO2, NPLOC4, MACO1, LCOR, GOLPH3L, DIP2B, RTN3, FOXJ3, ERC1, NCAPD2, PACS1, KIAA0753, THADA, SIPA1L3, RABEP1, KMT5B, CAPN1, PIAS1, FCHSD2, PTPRA, NUP188, PBX3, RBM6, EDC3, FANCA, RPTOR, STK4, GON4L, AGO3, IP6K1, AUH, BLTP3A, SLC6A16, GATAD2B, PPP6R2, NCOR1, ACAP2, QRICH1, ACACA, EFCAB13, EYA3, WASF2, MTMR3, SYNRG, CARMIL1, MAP4, ASH1L, FBXL20, AP2B1, BABAM2, PHF20, STAT3, MPHOSPH9, SARNP, SLC16A7, NFIX, TANC2, NFATC3, EHMT1, SKAP1, NOSIP, SEC14L1, R3HDM2, SPPL3, SMG1, TCAF2, DCAF1
